Paper: PMC8223001 (part 5 of 6)
Source: Rummagene, which extracts columns of genes from supplementary tables. Genes are given as human symbols even where the study used another organism, and not in the table's order.

Column: Table_1.XLSX-DEGs_in_11_MacaqueBrain_regions-Unnamed_41
Genes (1980): A2M, A4GALT, AAMDC, ABAT, ABCA7, ABCF3, ABCG4, ABHD12B, ABHD3, ABI3BP, ABLIM2, ABLIM3, ABTB1, ABTB3, ACAA1, ACACB, ACADS, ACLY, ACP6, ACSBG1, ACSF2, ACSL1, ACSL3, ACSL4, ACSL6, ACSM5, ACSS1, ACTA2, ACTN2, ACVR1B, ACYP2, ADAM11, ADAMTS1, ADAMTS14, ADAMTS15, ADAMTS17, ADAMTS18, ADAMTS8, ADAMTS9, ADCY1, ADCY2, ADD2, ADGRD1, ADGRG2, ADGRG6, ADGRL2, ADGRL3, ADGRL4, ADHFE1, ADNP, ADORA2B, ADORA3, ADTRP, AEBP1, AFAP1L2, AFF2, AGBL4, AGFG1, AGO4, AGT, AGTPBP1, AGTRAP, AHCYL1, AHNAK, AIFM1, AIFM3, AKAP11, AKAP6, ALB, ALCAM, ALDH1A1, ALDH1L1, ALDH4A1, ALDOC, ALG5, ALKAL2, ALPL, AMER1, AMIGO2, AMMECR1L, ANK1, ANKEF1, ANKIB1, ANKRD13B, ANKRD34C, ANKRD35, ANKRD45, ANKRD50, ANKRD55, ANKS1B, ANO2, ANO3, ANXA11, ANXA5, ANXA6, ANXA7, AOAH, AP1B1, AP3M1, APAF1, APBB1IP, APOE, AQP5, ARAP2, ARC, ARFGAP3, ARHGAP10, ARHGAP15, ARHGAP20, ARHGAP22, ARHGAP44, ARHGEF17, ARHGEF3, ARID1A, ARID5B, ARL11, ARL15, ARL6IP6, ARMC3, ARPIN-AP3S2, ARRDC3, ARRDC4, ARSB, ART3, ARX, ASAP1, ASIC1, ASIC4, ASPA, ASPHD1, ASPN, ASTN2, ASXL1, ATG4D, ATG7, ATG9A, ATG9B, ATP11C, ATP2B1, ATP2C1, ATP6V1C1, ATP8A2, ATRIP, ATRX, ATXN7L1, AUTS2, AZIN1, B3GAT1, B3GAT2, B3GNT2, B3GNT5, B4GALT5, BACE2, BACH2, BARD1, BARX2, BAZ1A, BBOX1, BBS9, BCAN, BCAP29, BCAS1, BCAS4, BCL11B, BCL2L2, BCL6, BCL7A, BCL9, BCL9L, BCLAF3, BDH2, BDNF, BEND4, BHLHE22, BHLHE40, BHLHE41, BICRAL, BMAL1, BMP2, BMP7, BNIP5, BRCA1, BRD1, BRD10, BRINP3, BTBD3, BUB1, BUB1B, BUD23, C12orf75, C16orf86, C16orf89, C18orf54, C1GALT1C1L, C1QC, C1QTNF1, C1QTNF7, C1R, C1orf115, C22orf23, C2CD2L, C2CD5, C8orf89, CA10, CA11, CA12, CABLES1, CABLES2, CABP7, CACNA2D1, CACNA2D3, CACNG7, CADPS, CALB1, CALB2, CALCB, CALCOCO1, CALHM2, CALN1, CAMK1G, CAMK2A, CAMK2D, CAMK2G, CAMK2N1, CAMKV, CAMSAP3, CAP2, CAPS2, CARD10, CARD16, CARMIL1, CARTPT, CASQ2, CAVIN1, CAVIN2, CBFA2T3, CBLB, CBLL1, CBLN2, CBLN4, CBR1, CBX6, CC2D1A, CCDC120, CCDC179, CCDC185, CCDC192, CCDC22, CCDC28A, CCDC28B, CCDC3, CCDC71L, CCDC80, CCDC81, CCDC83, CCDC88A, CCK, CCN2, CCNE1, CCR10, CD300E, CD300LF, CD36, CD40, CD69, CD81, CDC42EP1, CDC42EP4, CDC5L, CDCA5, CDH11, CDH13, CDH18, CDH2, CDH20, CDH22, CDH3, CDH8, CDH9, CDK14, CDK17, CDK19, CDK5R1, CDK6, CDKN1A, CDKN2AIP, CDKN2C, CEBPB, CELF3, CEMIP, CEMIP2, CENPF, CEP112, CEP120, CEP170B, CEP83, CFAP410, CFAP43, CFAP46, CFAP58, CFAP97, CGGBP1, CHAMP1, CHDH, CHI3L1, CHIC1, CHL1, CHN1, CHP1, CHRAC1, CHRM2, CHRM3, CHRNA2, CHRNA4, CHST15, CIB1, CIBAR2, CILK1, CIMAP1B, CKAP5, CLCN3, CLCNKA, CLDN10, CLDN11, CLDND1, CLEC12B, CLEC2L, CLEC5A, CLIC4, CLIC5, CLINT1, CLIP4, CLMP, CLN6, CLU, CLUH, CLVS1, CLVS2, CMKLR1, CMTM3, CMTM5, CMYA5, CNDP1, CNIH3, CNKSR2, CNNM1, CNNM4, CNOT6, CNPY2, CNR1, CNTN5, CNTN6, CNTNAP1, CNTNAP4, COBL, COL14A1, COL26A1, COL5A2, COL5A3, COL8A1, COL9A3, COLGALT2, COMMD3, COPB1, COPZ2, COQ8A, CORO1C, CORO2B, CORO6, CPD, CPLX1, CPLX2, CPNE2, CPNE5, CPNE6, CPNE9, CPXM2, CRACD, CRACDL, CRB2, CREB3L4, CREB5, CREM, CRH, CRHBP, CRKL, CRTAC1, CRYAB, CRYBB1, CSDC2, CSE1L, CSF1R, CSRNP2, CSRNP3, CST3, CTDSP1, CTIF, CTNNA2, CTNND2, CTSC, CTSF, CTTNBP2, CTTNBP2NL, CTXN3, CUEDC1, CUL5, CXCL14, CXCR4, CXXC4, CXXC5, CYB561, CYBB, CYLD, CYP27A1, CYP27C1, CYP39A1, CYP46A1, CYP4F2, CYP51A1, CYSLTR1, CYSLTR2, CYTH1, CYTH4, CYTIP, D2HGDH, DAAM2, DAB1, DACH2, DACT1, DBI, DCAF11, DCAF7, DCBLD1, DCDC2C, DCHS2, DCK, DCLK2, DCT, DCX, DDHD2, DDN, DDRGK1, DDX31, DECR1, DESI2, DGKA, DGKB, DGKD, DGKG, DGKZ, DHX35, DHX57, DIO2, DIO3, DIP2C, DIPK1C, DIRAS2, DKK3, DLEU7, DLX6, DNAJB13, DNAJB14, DNAJC6, DNM1, DNM3, DNMT3L, DNPEP, DOK4, DONSON, DPP10, DPYSL3, DPYSL5, DRC1, DRD1, DSC2, DSTYK, DUSP10, DUSP3, DUXB, DYM, DYNC1I2, DYRK2, EBF3, ECE1, EDN3, EDNRB, EED, EEPD1, EFEMP1, EFHD1, EFHD2, EFNA5, EFNB2, EGFL6, EGFR, EGLN3, EGR1, EGR2, EGR3, EGR4, EHD1, EHD3, EI24, EIF4EBP1, EIF4G2, EIF5, ELAPOR2, ELAVL3, ELF2, ELFN1, ELL2, ELOVL6, ELOVL7, EMC9, EMCN, EMILIN2, EMILIN3, EMP2, EMSY, ENGASE, ENO3, ENOX2, ENPP2, ENPP4, ENPP5, ENTPD3, EPAS1, EPB41, EPB41L1, EPB41L3, EPC2, EPCAM, EPDR1, EPHA3, EPHA7, EPHB1, EPHB2, EPHB3, EPHX1, EPHX2, ERC1, ERMN, ETNPPL, ETV1, ETV5, EVA1C, EXOC3L4, EXOC4, EXOC5, EYA2, F12, FAABTP, FAAP24, FADS3, FAIM2, FAM107A, FAM107B, FAM110B, FAM117B, FAM131A, FAM131B, FAM163B, FAM167A, FAM20A, FAM222B, FAM43A, FAM53B, FAM78B, FAR2, FARP1, FAT1, FAT4, FAXDC2, FBLIM1, FBLN5, FBLN7, FBXL16, FBXL17, FBXO10, FBXO17, FBXO21, FBXO30, FBXO42, FBXW9, FCHSD1, FCHSD2, FCMR, FCRL3, FEZF2, FGD3, FGD6, FGF12, FGFR1, FGFR2, FGFR3, FGFRL1, FHDC1, FHL5, FIBIN, FILIP1, FLRT2, FLT3, FLVCR2, FMC1-LUC7L2, FMNL1, FNBP1L, FNDC9, FNIP2, FOXG1, FOXP1, FRA10AC1, FREM2, FRMD3, FRMD4B, FRMPD1, FRY, FRZB, FST, FSTL5, FUT1, FZD1, FZD2, FZD7, FZR1, GABPB1, GABRA1, GABRA2, GABRA3, GABRA4, GABRA5, GABRD, GABRG1, GAD1, GAD2, GADD45A, GALNT10, GALNT13, GALNT14, GALNT9, GALNTL6, GAREM1, GARNL3, GAS1, GATB, GATM, GBP1, GCH1, GCNT2, GCNT4, GDAP1, GDF10, GEM, GEMIN5, GFAP, GFRA2, GFY, GIMAP4, GIMAP6, GIMAP8, GJC2, GJD2, GLB1L2, GLCE, GLDC, GLI1, GLRA2, GLRA3, GLT1D1, GLUL, GLYCTK, GMIP, GNE, GNG11, GNG2, GNG7, GNPAT, GOLGA7, GOT1, GPAT3, GPAT4, GPC2, GPD1, GPR12, GPR137B, GPR146, GPR155, GPR156, GPR158, GPR161, GPR162, GPR173, GPR176, GPR180, GPR22, GPR34, GPR37L1, GPR52, GPR61, GPR68, GPR85, GPR88, GPRIN1, GPSM1, GRAMD1C, GRAMD2B, GREB1, GRHL2, GRIA3, GRIA4, GRID1, GRIK1, GRIK3, GRIK4, GRIN2A, GRIN2D, GRIN3A, GRM3, GRM7, GRM8, GRP, GSE1, GSN, GSPT1, GSTK1, GTF3C4, GUCA1C, GUCY1B1, HACE1, HAPLN1, HAS3, HBB, HBEGF, HCK, HCN4, HDAC11, HDAC2, HEPACAM, HERC6, HES1, HES2, HES7, HEXB, HEXIM1, HEY1, HEY2, HHATL, HIGD1C, HKDC1, HLF, HMGCL, HMGCR, HMGXB3, HOXD3, HPCAL4, HPDL, HR, HROB, HS3ST1, HS3ST4, HSDL1, HSDL2, HSPA12A, HSPA2, HSPB8, HTR2A, HTR2C, HTR5A, HTR7, IBA57, ICAM2, ID3, IFFO1, IFFO2, IFI35, IFIT1, IFIT2, IGF1, IGFBP5, IGFBPL1, IGIP, IGSF1, IGSF10, IGSF3, IGSF9, IKZF4, IL1RAP, IL1RAPL2, IL22, IL4R, IL6, INF2, INKA2, INPP4A, INPP5J, INS-IGF2, INSYN2A, INTS12, INTS13, INTS7, IP6K2, IQGAP2, IQSEC1, IQSEC2, IREB2, IRF2BPL, IRF8, ISLR2, ISOC2, ITGA3, ITGA9, ITGB2, ITGB5, ITPKA, ITPR1, ITPRIPL1, IVNS1ABP, JADE2, JAM2, JAM3, JAZF1, JCAD, JDP2, JPH2, JUP, KANK2, KBTBD6, KCNA7, KCNAB1, KCNAB2, KCNC2, KCNC4, KCND1, KCND2, KCNF1, KCNH5, KCNH8, KCNIP2, KCNIP3, KCNIP4, KCNJ10, KCNJ3, KCNJ4, KCNJ5, KCNJ9, KCNK1, KCNK10, KCNK12, KCNMB2, KCNQ5, KCNS1, KCNS2, KCNS3, KCP, KCTD1, KCTD14, KCTD15, KCTD16, KCTD17, KCTD8, KDM1A, KDM2B, KDM4B, KDM5B, KDM6B, KHDRBS2, KIAA0408, KIAA1755, KIDINS220, KIF11, KIF17, KIF21B, KIF26A, KIF2A, KIF3B, KIF5A, KLF11, KLF15, KLF16, KLF6, KLF7, KLF9, KLHDC4, KLHDC8A, KLHL1, KLHL13, KLHL14, KLHL20, KLHL23, KLHL4, KLHL7, KLHL9, KLK8, KMT2E, KRT1, KRT222, L3MBTL3, LALBA, LAMA2, LAMB2, LAMP5, LANCL2, LANCL3, LDAF1, LDHD, LDLRAD4, LDLRAP1, LEMD1, LGALS3, LGI1, LGI3, LGI4, LGR6, LHFPL2, LHFPL3, LHFPL6, LHX6, LIMCH1, LIMK1, LIMS2, LIN28B, LIN7A, LITAF, LLPH, LMBR1L, LMBRD1, LMCD1, LMNB1, LMO2, LMO4, LMO7, LNPK, LOXL1, LOXL2, LPCAT4, LPIN2, LPL, LRAT, LRATD1, LRCH1, LRIG1, LRMDA, LRP12, LRP4, LRRC40, LRRC4C, LRRC55, LRRC8B, LRRC8C, LRRK1, LRRK2, LRRN3, LRRTM3, LSAMP, LTBP4, LTC4S, LTN1, LUZP2, LY86, LYN, LYPD1, LYZL4, LZTS1, MAB21L1, MAF, MAFB, MAGED2, MAGEL2, MAGI1, MAGI2, MAL, MALRD1, MAML3, MANSC1, MAOA, MAOB, MAP1B, MAP3K11, MAP3K5, MAP4K4, MAP6, MAP7, MAPK7, MAPK8, MAPK9, MARCKSL1, MARK1, MARS2, MASP1, MAST3, MATK, MATN2, MBNL2, MBP, MCM3, MCM5, MCMBP, MCOLN3, MCUB, MDFI, MDH1, ME1, ME2, MED17, MED29, MEF2C, MEOX1, MEPE, MET, METRN, METTL25B, MEX3A, MEX3C, MEX3D, MFAP2, MFAP3L, MFGE8, MGAT1, MGAT4A, MGAT4C, MGLL, MGST2, MIA2, MICALL1, MIGA2, MLC1, MLF1, MLLT3, MLXIPL, MMP24, MMP25, MMS22L, MN1, MNDA, MOBP, MOSMO, MOXD1, MPP1, MPP7, MPPED1, MRTFB, MS4A2, MS4A7, MSL1, MSX1, MT2A, MT3, MTFP1, MTMR4, MTMR6, MTO1, MTSS1, MTUS1, MTUS2, MUC19, MVB12B, MYB, MYBPC1, MYC, MYCL, MYCN, MYH1, MYH14, MYH2, MYL9, MYLIP, MYLK, MYO16, MYO18B, MYRIP, MYT1L, N4BP2L2, N4BP3, NAA60, NAGA, NALCN, NCALD, NCAM1, NCAN, NCAPH, NCEH1, NCF2, NCKAP1L, NCOA1, NCOA6, NCOA7, NDC1, NDRG2, NDUFB2, NEBL, NECAB2, NECTIN1, NEDD4, NEDD9, NEFL, NELL1, NEO1, NETO1, NEUROD6, NEUROG2, NFE2L3, NFIB, NFIC, NGFR, NHLH2, NHSL1, NIPAL3, NIPSNAP3A, NKAIN1, NKAIN2, NKIRAS2, NKX3-1, NLGN1, NLK, NOD1, NOL4L, NOP53, NPAS3, NPC2, NPS, NPTX2, NPTXR, NPY, NPY5R, NQO1, NR2E1, NR3C1, NR3C2, NR4A1, NR4A2, NRAS, NRG1, NRGN, NRIP1, NRN1, NRP1, NRP2, NRSN1, NRXN1, NRXN2, NRXN3, NSMF, NSUN3, NSUN6, NT5C3A, NT5E, NTF3, NTSR1, NUAK1, NUAK2, NUBP2, NUDT18, NUMB, NUP107, NUP153, NUP88, NUP93, NXN, NXPH1, OAF, OLFM1, OLFM3, OLFM4, OLIG2, OMG, OPALIN, OPRD1, OPRK1, OR5B12, OSBP, OSGIN1, OTX1, OVOL2, OXSR1, PABIR2, PABPC5, PACSIN3, PAFAH1B3, PAGE3, PAK5, PAK6, PALLD, PALM3, PALS1, PAM, PAMR1, PAQR3, PAQR6, PAQR7, PARD3B, PARD6G, PARM1, PARP12, PARP16, PARP8, PAWR, PBRM1, PBXIP1, PC, PCDH10, PCDH17, PCDH18, PCDHA10, PCDHGC4, PCGF5, PCP4, PCP4L1, PCSK1, PCTP, PCYT1B, PDCL2, PDE10A, PDE1A, PDE1B, PDE1C, PDE2A, PDE4A, PDE7B, PDE8A, PDGFC, PDIK1L, PDK3, PDP1, PDPN, PDYN, PDZRN3, PDZRN4, PELI1, PENK, PEX5, PEX5L, PFKP, PGCKA1, PGM5, PGP, PHETA1, PHKG1, PHYHIP, PID1, PIGP, PIK3C2A, PIK3CB, PIK3IP1, PIK3R3, PIP4K2A, PIP4K2C, PIP5K1B, PIR, PIRT, PITPNM3, PITX3, PKIB, PKN1, PKP4, PLA2G12A, PLA2G4A, PLA2G5, PLA2G7, PLAAT3, PLAT, PLCB2, PLCB4, PLCD3, PLCH1, PLCXD2, PLD5, PLD6, PLEKHB1, PLEKHG7, PLEKHH1, PLEKHH2, PLEKHM2, PLP1, PLPP3, PLPP4, PLPPR3, PLPPR5, PLS1, PLXDC1, PLXND1, PM20D2, PNCK, PNMA2, PNMA5, PNPLA3, PODN, POFUT3, POGK, POLD4, POPDC3, POSTN, PPARD, PPEF1, PPFIBP1, PPIP5K1, PPM1A, PPM1H, PPM1J, PPP1R13B, PPP1R17, PPP1R3F, PPP2R2C, PPP3CC, PPP5C, PPT1, PRCP, PRDM8, PRELP, PREX1, PRICKLE2, PRKAR2B, PRKCB, PRKCG, PRKN, PRMT7, PROX1, PRR16, PRR18, PRSS12, PRUNE1, PSAP, PSD, PSMC5, PSRC1, PSTPIP1, PTCRA, PTGDS, PTGER3, PTGR3, PTH2, PTHLH, PTK2B, PTK7, PTN, PTPN1, PTPN13, PTPN3, PTPRM, PTPRO, PUM1, PWP1, PWWP3B, PYGM, R3HDM1, RAB10, RAB11FIP4, RAB11FIP5, RAB17, RAB26, RAB3B, RAB6B, RAG1, RALGPS1, RALGPS2, RAMP1, RAMP3, RANBP9, RAPGEF4, RAPGEF5, RARB, RARRES2, RARS1, RASA1, RASAL1, RASD2, RASGEF1A, RASGEF1B, RASGRF2, RASGRP1, RASGRP2, RASL10B, RASL12, RASSF4, RASSF5, RB1, RBM11, RBM12, RBM20, RBMX, RC3H2, RCAN2, RCN1, REEP1, REEP3, RELB, RERGL, RESP18, RFTN1, RFX4, RFX7, RGMA, RGMB, RGR, RGS10, RGS14, RGS17, RGS20, RGS4, RGS6, RGS8, RHBDL1, RHBDL3, RHOBTB1, RILPL2, RIMS1, RIMS2, RIMS4, RIN1, RIPOR2, RLBP1, RNASE6, RNASET2, RNF111, RNF112, RNF122, RNF152, RNF170, RNF175, RNF19A, RNF38, RNF41, ROBO1, ROGDI, RPH3A, RPN2, RPP25, RPS6KA1, RPS6KA2, RPS6KA4, RRAD, RRAGD, RSBN1L, RSPO2, RSPO3, RSPRY1, RTBDN, RTKN, RTL6, RUBCNL, RUNDC3B, RXFP1, RXRG, S100A1, S100A13, S100A16, S100B, S1PR1, S1PR5, SACM1L, SAMD5, SANBR, SASH3, SAT1, SATB1, SATB2, SBK1, SCAPER, SCARB2, SCG3, SCGN, SCN1A, SCN1B, SCN2A, SCN3A, SCN9A, SCRG1, SCRN1, SCRT2, SCUBE1, SCYL2, SDC2, SDC3, SDC4, SDR16C5, SDS, SDSL, SEC16B, SEC31A, SEC61A1, SECISBP2L, SELENBP1, SELENOP, SELL, SELPLG, SEMA3B, SEMA4G, SEMA5A, SEMA5B, SENP1, SERPINE2, SERPINF1, SERTAD2, SERTM1, SESN1, SESN2, SESTD1, SF3B3, SFRP5, SFXN2, SH2B2, SH2D4B, SH2D5, SH3BGRL2, SH3BP2, SH3BP4, SH3D19, SH3GLB1, SH3RF1, SH3RF3, SHISA2, SHISAL2B, SHTN1, SIAE, SIAH3, SIDT1, SIL1, SIN3A, SIPA1L1, SIRT1, SKAP2, SLA, SLAIN2, SLAMF9, SLC12A5, SLC13A5, SLC15A2, SLC17A6, SLC18A3, SLC1A1, SLC1A2, SLC1A3, SLC1A6, SLC20A2, SLC24A3, SLC25A22, SLC25A23, SLC25A27, SLC25A37, SLC25A48, SLC2A12, SLC2A13, SLC2A5, SLC2A8, SLC30A3, SLC30A4, SLC32A1, SLC35F2, SLC35F3, SLC35F4, SLC38A3, SLC38A5, SLC39A10, SLC39A12, SLC39A6, SLC39A8, SLC3A2, SLC41A2, SLC44A5, SLC47A1, SLC4A4, SLC52A2, SLC5A2, SLC5A4, SLC60A1, SLC6A1, SLC6A15, SLC6A2, SLC6A7, SLC7A2, SLC7A4, SLC8A3, SLC9A5, SLC9A9, SLCO1C1, SLCO5A1, SLIT2, SLIT3, SLITRK2, SLITRK3, SMAD2, SMAD3, SMAD9, SMARCA1, SMARCAD1, SMARCE1, SMG8, SMIM10, SMIM17, SMIM3, SMIM43, SMIM45, SMO, SMOC1, SMOX, SMPD1, SMPDL3A, SMYD1, SNAI2, SNAP25, SNAP91, SNCB, SNCG, SNPH, SNTA1, SNX1, SNX20, SNX25, SNX33, SNX8, SOCS2, SORCS1, SOSTDC1, SOWAHA, SOWAHC, SOX1, SOX10, SOX11, SOX12, SOX2, SOX4, SOX8, SPARC, SPARCL1, SPAST, SPATS2L, SPHK1, SPHKAP, SPI1, SPIN1, SPIN4, SPNS2, SPOCK2, SPOCK3, SPON1, SPRY1, SPRY4, SQLE, SRC, SREBF2, SRGAP1, SRGN, SRP68, SRPX, SS18L1, SSBP2, SSH2, SSPN, SST, SSTR1, SSTR3, SSX2IP, ST18, ST6GAL2, ST6GALNAC3, ST6GALNAC5, ST6GALNAC6, ST7, ST8SIA2, ST8SIA3, STAM2, STAMBPL1, STAT1, STAT5A, STAT6, STIM1, STMND1, STON2, STOX1, STOX2, STRA6, STT3B, STX11, STX1A, STX3, STX4, STX7, STXBP5, STXBP5L, SULF2, SULT1E1, SULT4A1, SUMF1, SUMF2, SUN2, SUSD4, SUSD5, SUSD6, SV2B, SVEP1, SYBU, SYCP1, SYN2, SYNE2, SYNJ1, SYNJ2, SYNPO, SYP, SYT12, SYT17, SYT2, SYT4, SYT6, SYTL2, SYTL4, TAB3, TACC1, TACR1, TAF2, TAF7, TAF7L, TAFA1, TAMALIN, TANK, TAPBPL, TAPT1, TBC1D22A, TBC1D9, TBR1, TCERG1L, TCF4, TCP1, TDRD6, TEF, TEN1, TESC, TESPA1, TF, TFE3, TFEB, TFF3, TGFB2, TGFB3, TGFBI, TGFBR2, TGFBRAP1, TGOLN2, TH, THAP2, THBS1, THRB, THSD4, TIAM1, TIAM2, TICAM1, TIGD3, TIGD7, TIMP2, TIMP3, TINAGL1, TIPE3, TJP2, TLE2, TM4SF1, TM4SF18, TMBIM1, TMCC2, TMCO4, TMED2, TMED4, TMEM100, TMEM102, TMEM108, TMEM117, TMEM125, TMEM131L, TMEM132B, TMEM132C, TMEM132D, TMEM132E, TMEM150C, TMEM176A, TMEM176B, TMEM181, TMEM184B, TMEM196, TMEM200A, TMEM205, TMEM215, TMEM255A, TMEM266, TMEM35A, TMEM38A, TMEM74, TMEM86A, TMEM8B, TMOD3, TMPRSS5, TMT1A, TMT1B, TNC, TNFRSF1B, TNFSF10, TNIP3, TNKS2, TNNI3, TNNT2, TNPO1, TOLLIP, TOM1, TOP2B, TOX2, TPBGL, TPD52L1, TPGS2, TRAF3IP2, TRAM1L1, TREM2, TREML1, TRH, TRHDE, TRIM11, TRIM13, TRIM2, TRIM35, TRIM47, TRIM67, TRIM9, TRIO, TRPC4, TRPM2, TRPM6, TSC22D2, TSHZ1, TSHZ3, TSKU, TSPAN14, TSPAN15, TSPAN33, TSPAN4, TST, TTC23, TTC27, TTC28, TTC39B, TTC39C, TTC7B, TTC9, TTLL7, TUBA1C, TUBA4A, TUBA8, TUBB2B, TUNAR, TWIST1, TXNDC16, TXNRD2, TYROBP, TYRP1, UBAP2, UBE3C, UBQLN4, UBTD2, UBXN8, UCN, UCP2, ULK2, UPK3A, UQCC1, UQCRB, URI1, UROS, USP2, USP25, USP31, USP43, USP7, UST, VAMP1, VAMP3, VAMP8, VASH2, VAX1, VCAN, VEPH1, VGF, VIP, VIPR1, VIPR2, VIT, VLDLR, VPS8, VRK1, VSIG4, VWA5A, VWC2, VWC2L, VXN, WAC, WAS, WASL, WDR18, WDR20, WDR44, WDR47, WDR48, WDR59, WDR75, WDR89, WFS1, WNK3, WNT10B, WNT2B, WNT4, WNT7B, WNT9A, WSCD1, WSCD2, WWC1, XK, XKR7, XPR1, XYLT2, YAF2, YJEFN3, YJU2, YPEL2, YPEL4, YTHDF1, ZBED5, ZBTB10, ZBTB18, ZBTB33, ZBTB7A, ZBTB7B, ZBTB7C, ZC2HC1A, ZC3H4, ZCCHC14, ZCCHC24, ZDHHC14, ZDHHC2, ZDHHC22, ZDHHC23, ZDHHC9, ZEB2, ZFAND2A, ZFP1, ZFP2, ZFP30, ZFP36L1, ZFP36L2, ZFPM2, ZFTRAF1, ZMIZ1, ZNF124, ZNF143, ZNF217, ZNF250, ZNF319, ZNF345, ZNF346, ZNF365, ZNF385A, ZNF385B, ZNF41, ZNF446, ZNF48, ZNF524, ZNF536, ZNF558, ZNF569, ZNF576, ZNF586, ZNF606, ZNF609, ZNF616, ZNF627, ZNF654, ZNF704, ZNF708, ZNF711, ZNF74, ZNF740, ZNF84, ZNF883, ZNRF2, ZRANB2, ZSCAN2, ZSCAN9, ZSWIM5, ZSWIM6

Column: Table_1.XLSX-DEGs_in_11_MacaqueBrain_regions-Unnamed_46
Genes (1301): ABAT, ABCG2, ABHD3, ABI3, ABI3BP, ABLIM3, ABTB1, ABTB3, ACAT2, ACMSD, ACSBG1, ACSS1, ACTA2, ACTN2, ACVR1, ACYP2, ADAMDEC1, ADAMTS8, ADAMTSL1, ADAMTSL2, ADAP2, ADCY1, ADCY2, ADD3, ADGRD1, ADGRG2, ADORA2B, ADRA1A, AFAP1L2, AGBL1, AGBL4, AGBL5, AGFG2, AGT, AHCYL1, AIF1L, AIFM2, AIFM3, AKR1C3, ALDH1A1, ALDH1L1, ALDOC, ALOXE3, AMIGO3, AMOTL2, AMPH, AMZ1, ANGPT1, ANGPT4, ANKRD34C, ANKRD45, ANO3, ANXA11, ANXA5, ANXA6, ANXA7, AOPEP, AP3M2, APBB1IP, APLN, APOE, ARAP1, ARC, ARHGAP10, ARHGAP15, ARHGAP26, ARHGAP44, ARHGEF17, ARHGEF3, ARL9, ARMCX5-GPRASP2, ARMCX6, ARRDC3, ARSJ, ARX, ASCL1, ASIC4, ASPA, ASPH, ASPN, ASXL1, ATP10A, ATP11C, ATP1A1, ATP1A2, ATP1B1, ATP2B1, ATP2B2, ATP6V1B2, ATP6V1C1, AUTS2, AWAT2, B3GLCT, B3GNT5, B4GALT5, BACH2, BAG2, BAG3, BARHL2, BARX2, BBOX1, BCAN, BCAR3, BCAS1, BCL2, BCL2L13, BCL2L2, BCL6, BCL7A, BCL9, BDNF, BEND3, BEND6, BHLHE22, BHLHE41, BMF, BMP7, BNIP5, BRINP2, BTBD3, C16orf89, C1QL1, C22orf23, C3, C3orf80, CA1, CA10, CA11, CA7, CABLES1, CABLES2, CACNA2D1, CACNB2, CACNB4, CADM2, CADPS2, CALCRL, CALHM2, CAMK2A, CAMKK1, CAMKK2, CAP2, CAPS2, CARD16, CARHSP1, CARMIL1, CARNS1, CASQ2, CAV1, CAVIN2, CBFA2T3, CBLB, CBLN2, CBX6, CBX8, CCDC112, CCDC120, CCDC141, CCDC158, CCDC3, CCDC71L, CCDC83, CCK, CCN2, CCNY, CCR5, CD300E, CD302, CD40, CD74, CD9, CD96, CDC42EP1, CDH10, CDH12, CDH18, CDH20, CDH22, CDH3, CDKAL1, CDKN1A, CDR2, CEMIP, CENPV, CEP112, CERK, CFAP221, CFAP46, CFAP58, CHCHD7, CHDH, CHI3L1, CHL1, CHN1, CHN2, CHP1, CHRM2, CHRM3, CHRNA2, CHRNA6, CHST14, CIMAP1B, CLDN10, CLEC2L, CLEC5A, CLMP, CMYA5, CNKSR2, CNKSR3, CNNM1, CNTN1, CNTNAP1, CNTNAP4, COBL, COCH, COL13A1, COL14A1, COL26A1, COL3A1, COL4A1, COL4A2, COPZ2, CORO1C, CORO2B, CORO6, COTL1, CPE, CPED1, CPLX1, CPLX2, CPM, CPNE2, CPNE5, CPNE9, CPT1A, CREB3L4, CREM, CRH, CRTAC1, CSF1, CSF1R, CSF2RB, CSRP2, CTIF, CTNNA1, CTNNA3, CTSA, CTSB, CTSC, CTTNBP2NL, CTXN3, CXCL16, CXCR4, CXXC4, CXXC5, CYB561, CYLD, CYP19A1, CYP1B1, CYP27C1, CYP2E1, CYS1, CYSLTR2, CYSTM1, CYTH4, DAAM1, DAAM2, DAB2, DACT1, DBI, DBX2, DCAF11, DCAF12, DCLK2, DCX, DDIT4L, DDN, DELE1, DENND2A, DGKA, DGKB, DGKD, DGKG, DGKZ, DHRS3, DHX58, DIAPH1, DIO2, DIPK2A, DISP3, DLG3, DLX1, DLX2, DLX5, DLX6, DNAH11, DNAJC5G, DNM1, DNMT3L, DOK4, DPYSL2, DPYSL3, DPYSL5, DRAXIN, DRD1, DSE, DUSP3, DUSP6, DUSP9, DYRK4, E2F2, E2F5, EBF3, ECE1, ECM2, EDN3, EDNRB, EEIG1, EEPD1, EFEMP1, EFHC2, EFHD1, EFHD2, EFNA1, EFNB2, EFR3A, EGFL6, EGFR, EGR1, EGR2, EGR4, EHD1, EHD3, EIF4E1B, ELAVL3, ELL2, EMCN, EMILIN2, EMILIN3, EMP2, ENOX1, ENPP4, ENPP6, EPAS1, EPB41L2, EPB41L3, EPB41L4B, EPC1, EPDR1, EPHB2, EPHB3, EPHX2, EPHX4, ERAP2, ERMN, ERVMER34-1, ETNPPL, ETV5, EVA1A, EVA1C, EXT1, EYA2, EZH2, F13A1, F3, FA2H, FAABTP, FAAP100, FAIM2, FAM107A, FAM107B, FAM110B, FAM117B, FAM131A, FAM163B, FAM171A1, FAM20A, FAM53B, FAM53C, FAXDC2, FBLIM1, FBLN1, FBLN5, FBLN7, FBXL16, FBXL17, FBXO17, FBXO30, FBXO34, FBXO9, FCHSD2, FCMR, FCN2, FCRL3, FECH, FGD3, FGF1, FGF12, FGF14, FGFR1, FHL2, FHL5, FIBIN, FILIP1, FMNL1, FMO3, FMOD, FN3K, FOS, FOXG1, FOXO4, FOXP1, FOXP4, FREM3, FRMD3, FRMD4B, FRMPD1, FUT1, FZD10, GABARAPL1, GABRA1, GABRA4, GABRD, GAD2, GALNT10, GALNT14, GALNT17, GALNT9, GALNTL6, GAS1, GATM, GCA, GCAT, GCH1, GCNT4, GDA, GDF10, GDF5, GDPD2, GEMIN5, GFM1, GHSR, GIMAP4, GIMAP6, GIMAP7, GIMAP8, GJA5, GJB1, GJB6, GLDC, GLUL, GMIP, GMPR, GNG2, GNG7, GPAT3, GPC2, GPD1, GPER1, GPM6B, GPNMB, GPR12, GPR156, GPR158, GPR160, GPR161, GPR173, GPR34, GPR37L1, GPR61, GPR85, GPRIN1, GRAMD1C, GRAMD2B, GRHL2, GRIA3, GRID2, GRIK1, GRIK4, GRIN2A, GRIN2C, GRIN2D, GRM7, GSE1, GSKIP, GSTA5, GSX1, GUCY1B1, GULP1, HAPLN1, HBB, HCLS1, HCN4, HDAC2, HEPACAM, HES7, HEXIM1, HEY2, HHATL, HIBADH, HLF, HMGCR, HMGXB3, HNF4G, HNRNPA0, HOXD13, HPCAL4, HPS3, HRH2, HS3ST2, HSD17B2, HSD17B6, HSDL1, HSPA2, HSPB6, HSPB8, HTRA1, ICAM5, IFIT1, IFT52, IGDCC3, IGIP, IGSF11, IGSF3, IGSF5, IGSF9, IL1R1, IL22, IL4R, INF2, ING1, INKA2, INPP4B, INSM1, INSYN2A, IQSEC1, IQSEC2, ISLR, ISLR2, ITGA9, ITGB2, ITGB5, ITIH5, ITPKA, IVNS1ABP, JADE2, JADE3, JAKMIP2, JDP2, JUP, KCNA1, KCNAB2, KCNC2, KCND1, KCND2, KCNH3, KCNIP2, KCNIP3, KCNIP4, KCNJ10, KCNJ3, KCNJ5, KCNJ9, KCNK10, KCNK5, KCNQ4, KCNS1, KCNS2, KCNS3, KCP, KCTD11, KCTD12, KCTD15, KCTD16, KCTD8, KDM1A, KDM5B, KDM6B, KIAA1755, KIF17, KIF3B, KIRREL2, KLF11, KLF15, KLF7, KLF9, KLHL4, KLHL7, KLHL9, KLK6, KLK7, KRT1, KRT5, L3MBTL3, LAMP5, LANCL1, LAPTM4B, LDAF1, LDB2, LDB3, LDLRAP1, LEPR, LGALSL, LGI3, LGI4, LHFPL1, LHX2, LHX5, LIAS, LIG4, LIMS2, LIPA, LITAF, LMBR1L, LMO4, LOXL2, LPCAT4, LPL, LRAT, LRIG1, LRRC3, LRRC32, LRRC4C, LRRC55, LRRK1, LSAMP, LTBP4, LTK, LUZP2, LY86, LYN, LYVE1, LYZL1, MAB21L1, MAB21L2, MAEL, MAF, MAG, MAGEB4, MAL, MALRD1, MANSC1, MAP3K5, MAP6, MAP7, MAPK13, MAPK8, MAPK9, MARCKSL1, MAST2, MAST3, MATCAP2, MATN2, MBD4, MBP, MC1R, MCFD2, MCHR1, MCM5, MCM6, MCMBP, MCOLN3, MCU, MCUB, MCUR1, ME1, MED17, MED29, MED8, MEF2B, MEF2C, MEOX1, MEOX2, MEP1A, MEPE, MET, MEX3A, MFAP2, MFGE8, MGLL, MGST2, MICALL1, MINAR1, MISFA, MLC1, MLF1, MLLT3, MLXIPL, MMP24, MMP25, MNDA, MOBP, MPL, MPP1, MPP7, MPPED1, MRC1, MS4A14, MS4A6A, MSI1, MTA3, MTO1, MTSS1, MYB, MYBPC1, MYC, MYCL, MYCN, MYH2, MYLIP, MYO16, NAALADL2, NACC2, NAGA, NALF2, NCALD, NCAM1, NCAN, NCEH1, NCF2, NCKAP1L, NCOR2, NDRG3, NEDD9, NEO1, NET1, NEUROD6, NEUROG2, NFE2L2, NFE2L3, NGFR, NHLH1, NHLH2, NHSL1, NIBAN1, NIBAN2, NIM1K, NINJ1, NIPAL3, NIPSNAP3A, NKAIN1, NKAIN2, NKAIN4, NKIRAS2, NLK, NME8, NMU, NOL4L, NOXA1, NPS, NPTX2, NPTXR, NPY1R, NQO1, NR1D2, NR1H2, NR2F1, NR2F2, NR4A1, NRAS, NRCAM, NREP, NRGN, NRN1, NRXN3, NT5DC1, NT5DC2, NT5E, NTN4, NUAK1, NUDT10, NUP93, NXPH2, NYNRIN, OAF, OASL, OAT, OLFM3, OLFM4, OLIG2, OLR1, ONECUT2, OPALIN, OPN3, OPRK1, OSBPL1A, OSTF1, OTOP1, OVOL2, PABIR2, PACSIN1, PACSIN2, PACSIN3, PADI2, PAK6, PALD1, PALM3, PALMD, PAMR1, PAQR7, PARM1, PARP12, PARP16, PARP6, PATZ1, PBXIP1, PCCA, PCDH20, PCDHB12, PCDHGA5, PCDHGA8, PCK1, PCNA, PCP4L1, PCSK1, PCSK5, PDCD4, PDE7B, PDGFB, PDHX, PDIA5, PDK3, PDP1, PDZRN3, PDZRN4, PEA15, PELI1, PENK, PER3, PEX5, PFKP, PGCKA1, PGGHG, PGM1, PHETA1, PHF24, PHGDH, PHKG1, PHOSPHO1, PIGP, PIK3R3, PIM1, PIMREG, PIP4K2C, PIP5K1B, PIR, PITPNA, PKIB, PKP1, PKP4, PLA2G5, PLAC8, PLAT, PLCB1, PLCB2, PLCB4, PLCD3, PLD2, PLEKHB1, PLEKHD1, PLEKHG2, PLEKHG4B, PLEKHG7, PLLP, PLP1, PLPP1, PLPP3, PLPPR4, PMP22, PON2, POSTN, POU2F2, POU3F2, PPARD, PPFIA4, PPIP5K1, PPM1H, PPM1M, PPP1R17, PPP1R3A, PPP1R3C, PPP1R3E, PPP2R5A, PPP3CC, PPT1, PPTC7, PRELP, PRICKLE2, PRKCG, PRKD1, PRKD2, PRKN, PRL, PRLH, PRMT8, PROM1, PROX1, PRR18, PRSS12, PSMA8, PSRC1, PTBP2, PTGDS, PTHLH, PTN, PTPN3, PTPRA, PTPRM, PTPRN, PTPRO, PTX3, PXYLP1, PYCR1, PYGM, RAB11FIP5, RAB6B, RAD51, RAG1, RANBP3L, RAP1GAP, RAP1GDS1, RAP2B, RAPGEF4, RARA, RASD1, RASD2, RASGRF1, RASGRF2, RASGRP1, RASIP1, RASL10B, RASL12, RASSF5, RBBP8, RBM15B, RBM20, RCAN2, RELN, RFLNB, RFX4, RFX5, RGR, RGS1, RGS10, RGS4, RHBDL1, RHBDL3, RHOBTB2, RIMS2, RIMS4, RIOK1, RIPK4, RNASEH2A, RND3, RNF112, RNF170, RNF19A, RNF41, ROBO1, ROBO3, RPH3A, RPS6KA1, RPS6KA2, RRP36, RSPO3, RTL9, RTN4IP1, RXRG, S100A1, S100A16, S100B, S100PBP, S1PR1, S1PR5, SAT1, SBK1, SCAPER, SCG2, SCGN, SCN1B, SCN7A, SCN9A, SCRN1, SCRT2, SCUBE1, SDC2, SDC3, SDC4, SDS, SEC14L1, SEC14L2, SEC23A, SEC31A, SELENBP1, SELENOP, SELPLG, SEMA3F, SEMA4A, SEMA4B, SEMA4G, SERINC2, SERPINE2, SESN2, SF3B3, SFRP2, SGCG, SH2B2, SH2D4B, SH2D5, SH3BP1, SH3BP2, SH3RF3, SHBG, SHISA2, SHISA8, SHTN1, SIAE, SIAH3, SIDT1, SLA, SLAIN2, SLC12A5, SLC16A5, SLC17A7, SLC18A3, SLC1A2, SLC1A3, SLC1A4, SLC20A2, SLC24A3, SLC25A18, SLC25A29, SLC25A48, SLC2A13, SLC2A5, SLC30A3, SLC30A4, SLC32A1, SLC35D3, SLC35F2, SLC35F3, SLC38A3, SLC39A12, SLC39A14, SLC45A3, SLC47A1, SLC4A4, SLC4A5, SLC60A1, SLC6A1, SLC6A11, SLC6A2, SLC7A11, SLC7A2, SLC7A8, SLC8A3, SLC9A5, SLCO1C1, SLCO2A1, SLCO3A1, SLCO5A1, SLITRK2, SMAD3, SMARCE1, SMG8, SMIM43, SMOC1, SMPD1, SMPD3, SMPDL3A, SMTNL2, SMYD2, SNAI2, SNAP25, SNCAIP, SNPH, SNTB1, SNTG2, SNX24, SNX6, SNX8, SOCS2, SOD2, SOWAHC, SOX1, SOX10, SOX11, SOX12, SOX4, SOX5, SOX8, SP110, SP8, SPAG4, SPARC, SPARCL1, SPAST, SPATS2L, SPECC1L, SPI1, SPIN4, SPON1, SPON2, SPRY1, SPX, SQLE, SRC, SREBF2, SRGAP1, SRGN, SSPN, SSTR1, SSTR3, SSX2IP, ST6GAL1, ST6GALNAC3, ST6GALNAC6, ST7, ST8SIA2, ST8SIA3, STC2, STIM1, STK17B, STK32B, STK33, STRA6, STXBP3, STXBP6, SUCLA2, SULF2, SULT4A1, SUMF2, SUN2, SUSD3, SUSD5, SYBU, SYN2, SYNPO, SYPL1, SYT1, SYT12, SYT17, SYTL2, TAC1, TACR1, TACR3, TAF5L, TAF7L, TAFA2, TAMALIN, TAPBPL, TBC1D9, TBR1, TCEA3, TCIM, TCP1, TEF, TESC, TESPA1, TF, TFAP2D, TFAP4, TFEC, TGFB3, TGFBI, TGFBR2, TGFBR3, THAP2, THRB, THSD7B, TIGAR, TIGD7, TIMP3, TINAGL1, TKTL1, TLCD3A, TLCD4, TLE1, TLR4, TM4SF1, TMBIM1, TMCC2, TMCO6, TMEM117, TMEM125, TMEM131L, TMEM132C, TMEM132D, TMEM150C, TMEM184B, TMEM196, TMEM200A, TMEM212, TMEM229A, TMEM237, TMEM243, TMEM255A, TMEM38A, TMEM52, TMEM8B, TMOD1, TMSB15A, TMT1B, TMTC4, TNC, TNFAIP2, TNFRSF1B, TNFSF13B, TOLLIP, TOX2, TP73, TPCN1, TPD52L1, TRA2B, TRAF4, TREM2, TRHDE, TRHR, TRIM2, TRIM37, TRIM62, TRIM67, TRIP4, TRPC7, TSPAN14, TSPAN15, TSPAN9, TSPYL2, TTC28, TTC7B, TUBA1C, TUBA4A, TUBB2B, TULP3, TWIST1, TYRO3, UBAP2, UBE2E1, UBE2R2, UBXN8, UCP2, UNKL, UQCRB, USP2, USP25, USP3, VAMP1, VASH2, VCAN, VEGFD, VIP, VIPAS39, VPS4B, VRK1, VSNL1, VXN, WASL, WDR48, WFDC8, WFIKKN2, WFS1, WHRN, WNT10B, WNT9A, WSCD1, XKR7, XPR1, YBX2, ZBTB10, ZBTB7A, ZBTB7B, ZBTB7C, ZCCHC18, ZDHHC14, ZDHHC2, ZDHHC22, ZDHHC23, ZFP36L1, ZFP36L2, ZFP64, ZFP69, ZFP69B, ZNF124, ZNF138, ZNF250, ZNF3, ZNF34, ZNF345, ZNF346, ZNF365, ZNF385A, ZNF385B, ZNF618, ZNF627, ZNF689, ZNF74, ZNF821, ZNF831, ZNF84, ZSCAN2, ZSCAN9
